Paper: PMC4926348
Source: Rummagene, which extracts columns of genes from supplementary tables. Genes are given as human symbols even where the study used another organism, and not in the table's order.

Column: ijms-17-00814.nxml--Parameters
Caption: that of NT clone (0.29 ± 0.15 vs. 1.00 ± 0.20, p = 0.008, **Table 2**)  The differences in mtDNA copy number and mRNA expression levels between the 786-O RCC NT and TFAM-KD clonesNTmtDNA copy number (M ± S.D.) *mRNA expression level (M ± S.D.) *TFAMND1ND6PDK1PDHA1HK-IIGPIPFKLDHA
Genes (7): GPI, LDHA, MT-ND1, MT-ND6, PDHA1, PDK1, TFAM
